Paper: PMC7185200
Gene lists read by software from the paper's tables and supplementary files (Rummagene). Names were converted to human gene symbols, whatever the organism studied; row order is not kept.

Column: v1.xml-Table_2-Gene
Genes (15): CTSW, CTSB, CTSO, CTSK, CTSA, CTSG, CTSS, CTSH, CTSZ, CTSC, CTSV, CTSF, CTSE, CTSD, CTSL
